Gene lists read by software from the paper's tables and supplementary files (Rummagene). Names were converted to human gene symbols, whatever the organism studied; row order is not kept.

Genes (27): ARHGEF12 ARHGEF6 DDX5 POLR2C UQCRC1 PTPN11 PLA2G4A GSK3B CAMK2D AP1S2 CHRND UBE2E3 FABP4 GRIA1 IFNA7 NFKBIB SHC1 EVL NDUFV2 MAP2K2 CACNA1F CBLB C4BPB NDUFA7 ALDH2 CASP9 AKT2
Column: ncomms3771-s8.xlsx-Sheet1-Unnamed_61
Caption: Supplementary Data 7List of all canonical pathways tested using GSEA

Genes (27): ATP5F1B WAS TPP1 MYH11 COX6A2 EIF4E NDUFS8 CBLC SF3B3 RBMX GRIA2 GFRA4 CACNA1S NDUFA1 ARHGEF16 C4BPA CSK GRK3 RAF1 CAMK2B DLG1 PGK1 IFNA6 CHRNB1 RPS6KA2 FABP1 LAT
Column: ncomms3771-s8.xlsx-Sheet1-Unnamed_62
Caption: Supplementary Data 7List of all canonical pathways tested using GSEA

Genes (27): ATP5PO CYC1 UTS2R CACNA1C ARHGEF17 TNFSF10 PGK2 COX6A1 ARAF AP3B2 PLG TMSB4X CDK4 TAP2 TSC1 CAMK2A PPIE GK GRIA1 SEMA6A POLR2B MALT1 SHC3 CBLB SDHA ARHGAP35 CCL8
Column: ncomms3771-s8.xlsx-Sheet1-Unnamed_63
Caption: Supplementary Data 7List of all canonical pathways tested using GSEA

Genes (25): SF3B2 FABP2 VAV2 SEMA6D RNF7 PPIH NEFL CALM3 SHC2 TMSB4Y CACNA1D DNAL1 ARHGEF9 VWF PLCG1 IFNA5 NDUFS3 ATP6V0D1 NFKBIA PRKAR1B MYH14 UQCRFS1 GHSR NCK2 NDUFV3
Column: ncomms3771-s8.xlsx-Sheet1-Unnamed_64
Caption: Supplementary Data 7List of all canonical pathways tested using GSEA

Genes (26): CD55 AP2M1 GRK2 RAP1A NEDD4 MYH10 ARAF VAV1 GFRA2 ST8SIA4 PLCG2 UQCRQ SDHB CHRNE NDUFS2 TAP1 CLTCL1 MAN2B1 CARD11 CRNKL1 FABP7 POLR2A PRKAR1A APC2 ARHGEF12 AKT3
Column: ncomms3771-s8.xlsx-Sheet1-Unnamed_65
Caption: Supplementary Data 7List of all canonical pathways tested using GSEA

Genes (25): CD59 ARHGEF11 SPTAN1 NRAS RAP1B PRKCQ CYP8B1 CRH LHB SUGP1 TSC2 IFNA4 IFNA21 ZMAT2 CACNA1G NDUFS7 CREB1 SHC4 ATP5PD MT-ND4L ATP6V0D2 ABI2 DNAL4 UBA2 CX3CL1
Column: ncomms3771-s8.xlsx-Sheet1-Unnamed_66
Caption: Supplementary Data 7List of all canonical pathways tested using GSEA

Genes (24): NDUFS1 PLA2G4B HSPA6 SCP2 MT-CO3 GNG12 UQCRC2 RHEB NCK1 CD19 GRIN1 CACNA1C SPTBN2 AP3B1 FASLG BUD31 AKT2 CHRNG SF3B1 PF4V1 PSEN1 AIRE NDUFS6 SERPIND1
Column: ncomms3771-s8.xlsx-Sheet1-Unnamed_67
Caption: Supplementary Data 7List of all canonical pathways tested using GSEA

Genes (24): MYH11 CPB2 IRAK2 PLA2G4E SMURF2 ATP5PF ATP5F1D CLN3 SRSF8 MT-CO2 FABP5 PSEN2 CD2BP2 SOS1 PTPN1 GPR83 RAF1 NDUFS5 HLA-DRB4 FCGR2B CCL5 SH2D1A CALM2 LCK
Column: ncomms3771-s8.xlsx-Sheet1-Unnamed_68
Caption: Supplementary Data 7List of all canonical pathways tested using GSEA

Genes (24): CALM1 SOS2 GRIA3 HYAL1 MT-ND1 NDUFV1 FABP6 GSK3B CASP3 SMURF1 CACNA1H ADAM17 PRPF8 CSH1 PLAU PLRG1 CCL4 CACNA1A RAET1E IKBKB HLA-DRB5 ATP5F1E IRAK1 MAP3K14
Column: ncomms3771-s8.xlsx-Sheet1-Unnamed_69
Caption: Supplementary Data 7List of all canonical pathways tested using GSEA

Genes (21): OPRM1 SPTBN1 GRIA4 CCL7 PCBP1 SDHC NUDT21 CLTA NDUFB10 CASP3 HSPA4 CTSZ THEM4 TP53 EIF4E2 UBE2E2 LCP2 PLCG2 PLCB3 NRAS F2R
Column: ncomms3771-s8.xlsx-Sheet1-Unnamed_70
Caption: Supplementary Data 7List of all canonical pathways tested using GSEA

Genes (20): ATP6V1H NDUFS4 PRPF31 MT-CO1 KIDINS220 PRKAG3 MT-ND4 ARAF IKBKG MCHR1 PLEKHG2 GNGT1 SPTA1 RAET1G CD4 PXN CSF2 CDC40 UBE2E1 CLTB
Column: ncomms3771-s8.xlsx-Sheet1-Unnamed_71
Caption: Supplementary Data 7List of all canonical pathways tested using GSEA

Genes (20): RAET1L CCKAR DOCK2 CD79B CACNA1F CD14 SRSF11 PLCB4 PRPF3 NDUFV2 PHKB CTSS UBE2G1 SLC25A4 UQCRC1 PRKCD PDE1B TNF HLA-DPB1 RPS6KA6
Column: ncomms3771-s8.xlsx-Sheet1-Unnamed_72
Caption: Supplementary Data 7List of all canonical pathways tested using GSEA

Genes (20): SHC1 PTK2 UBE2G2 SQSTM1 CD247 AP2S1 GNA13 MCHR2 CRKL SLC25A5 CASP9 DHX9 CD164 MYH14 SDHD CDC5L CD79A HSPA5 GNGT2 PRKAG1
Column: ncomms3771-s8.xlsx-Sheet1-Unnamed_73
Caption: Supplementary Data 7List of all canonical pathways tested using GSEA

Genes (20): PRPF4 PSEN1 CSTF3 GLRA1 FANCL FGF19 ATP5F1B KRAS IFNA8 AP2A2 PAK1 M6PR MAPT PPP3R1 CACNA1C PDE1C COX6A1 PRKAG2 MT-ND5 IKBKB
Column: ncomms3771-s8.xlsx-Sheet1-Unnamed_74
Caption: Supplementary Data 7List of all canonical pathways tested using GSEA

Genes (18): MGRN1 RHOQ MT-ND2 CSTF2 FGF18 ABL1 HLA-DOA PRPF6 CASP7 TRPV1 CTSW PPP2CA RAC2 SORT1 SHC3 CYC1 RPS6KA3 PPP3R2
Column: ncomms3771-s8.xlsx-Sheet1-Unnamed_75
Caption: Supplementary Data 7List of all canonical pathways tested using GSEA

Genes (17): UBE2A RAC1 PPARG SOS1 FCGR3A NDUFS8 HLA-DOB GRIA2 GLRA3 ENAH SLC25A6 DNASE2B NGFR AKT1 CACNA1D RNPS1 RASGRP1
Column: ncomms3771-s8.xlsx-Sheet1-Unnamed_76
Caption: Supplementary Data 7List of all canonical pathways tested using GSEA

Genes (18): SF3A2 CLTC GLRA2 MT-ND3 PDPK1 ABL2 SOS1 SHC2 HSPA8 RPS6KA1 ZNF274 DDB1 ALYREF PLEKHG5 ITK CTSK CASP8 PDGFB
Column: ncomms3771-s8.xlsx-Sheet1-Unnamed_77
Caption: Supplementary Data 7List of all canonical pathways tested using GSEA

Genes (18): HERC4 KIR2DS5 PDE1A ATP5PO EDNRA CTSO VAV3 MYH10 IFNGR2 SF3A1 FGF14 THOC2 GRIA1 SOS2 UQCRFS1 CYCS YWHAZ SHC1
Column: ncomms3771-s8.xlsx-Sheet1-Unnamed_78
Caption: Supplementary Data 7List of all canonical pathways tested using GSEA

Genes (18): PPP2CB PDGFA MAP2K1 NFAT5 RBMX THOC3 IGF2R UBE2F NDUFS3 SHC3 NDUFC2 CAMK2G RFX5 HSP90AB1 EDNRB RPS6KA2 UQCRQ SH2D1B
Column: ncomms3771-s8.xlsx-Sheet1-Unnamed_79
Caption: Supplementary Data 7List of all canonical pathways tested using GSEA

Genes (18): CREB1 COX4I2 FCGR3B SF3A3 PPP3CB GAA SHC2 AP2A1 MAP3K3 FGF17 KISS1R TLN1 HERC3 PLCB1 VAV2 NDUFS7 PRPF38B SOS2
Column: ncomms3771-s8.xlsx-Sheet1-Unnamed_80
Caption: Supplementary Data 7List of all canonical pathways tested using GSEA

Genes (18): IFNGR1 GNG10 AKT3 NDUFS2 NRP1 CALML3 NDUFS6 AATF PAPOLA FGF16 COX4I1 CTSE THOC1 PPP3CC IFNA10 NMUR1 VAV1 UBE2I
Column: ncomms3771-s8.xlsx-Sheet1-Unnamed_81
Caption: Supplementary Data 7List of all canonical pathways tested using GSEA

Genes (17): GNGT1 NDUFC1 GPX1 GNA12 NMUR2 KIR2DS1 UBE2H ATP5PD NFATC4 SHC4 PIP5K1C PRPF38A BCL2 CTSD CALM3 PCSK6 UPF3B
Column: ncomms3771-s8.xlsx-Sheet1-Unnamed_82
Caption: Supplementary Data 7List of all canonical pathways tested using GSEA

Genes (18): NDUFA10 PCSK5 KIR2DS4 PRKCA SORT1 FES MAP3K1 GTF2F1 HERC2 U2SURP MC5R PLCB2 CD4 FGF11 CALM2 NDUFS5 GNGT2 AKT2
Column: ncomms3771-s8.xlsx-Sheet1-Unnamed_83
Caption: Supplementary Data 7List of all canonical pathways tested using GSEA

Genes (18): UBE2NL GTF2F2 MCF2 KIR2DS3 CASP3 PIK3R5 NDUFS1 SOS1 CXCL14 CTSC PAK6 PHKG1 ICAM1 TRA2A CALM1 HTR5A UQCRH IQGAP3
Column: ncomms3771-s8.xlsx-Sheet1-Unnamed_84
Caption: Supplementary Data 7List of all canonical pathways tested using GSEA

Genes (15): FGF10 WBP11 CXCL13 UBE2C ATP5PF AP2B1 FLOT2 YWHAB CTSB ICAM2 GHR SOS2 PHF5A PAK5 UBB
Column: ncomms3771-s8.xlsx-Sheet1-Unnamed_85
Caption: Supplementary Data 7List of all canonical pathways tested using GSEA

Genes (16): CTSH PHKG2 CCKBR MAPK11 SMC1A PLCB3 HERC1 IQGAP2 CXCL16 IFNA14 GZMB CDC42 CAMK2D UQCRB PPP3CA NDUFB10
Column: ncomms3771-s8.xlsx-Sheet1-Unnamed_86
Caption: Supplementary Data 7List of all canonical pathways tested using GSEA

Genes (17): IKBKG ADAM10 IFNA13 CLN5 UBE2B SH2B3 FLOT1 RXFP1 PAK2 PRKCG CSTF1 SF3B5 NFATC2 NDUFB3 NDUFS4 RICTOR FGF13
Column: ncomms3771-s8.xlsx-Sheet1-Unnamed_87
Caption: Supplementary Data 7List of all canonical pathways tested using GSEA

Genes (17): SF3B4 GRK6 PIK3R3 PLCB4 PAK3 NCR2 ITPR3 CTSG PRKCI FGF12 CYCS TXNL4A NDUFB4 IFNA16 COP1 GZMA CALML6
Column: ncomms3771-s8.xlsx-Sheet1-Unnamed_88
Caption: Supplementary Data 7List of all canonical pathways tested using GSEA

Genes (16): CAMK2B PAK4 IFNA17 SF3B3 CASP9 YWHAE UBE2N G6PC1 NDUFC2 NDUFB5 NFATC3 NCR1 IQGAP1 NPBWR1 CTSF RAP1A
Column: ncomms3771-s8.xlsx-Sheet1-Unnamed_89
Caption: Supplementary Data 7List of all canonical pathways tested using GSEA

Genes (15): COX4I2 UBE2O RXFP2 CRKL PIK3R5 NDUFS8 VCL NDUFB6 SF3B2 ITPR1 GRK7 PIK3R1 SEMA3E NCR3 AP1M1
Column: ncomms3771-s8.xlsx-Sheet1-Unnamed_90
Caption: Supplementary Data 7List of all canonical pathways tested using GSEA

Genes (15): TIAM2 AP1M2 PKLR PIK3R2 CASP8 GRK4 SH2B2 PRPF19 NPBWR2 IFNAR1 RHOA UBE2M COX4I1 NDUFB7 STAT3
Column: ncomms3771-s8.xlsx-Sheet1-Unnamed_91
Caption: Supplementary Data 7List of all canonical pathways tested using GSEA

Genes (15): DLG4 RHOB PSAPL1 NDUFB8 GRM1 TNFRSF10A SF3B1 CD28 NDUFC1 TIAM1 CALML5 ITPR2 RAP1B DDB2 PRKCZ
Column: ncomms3771-s8.xlsx-Sheet1-Unnamed_92
Caption: Supplementary Data 7List of all canonical pathways tested using GSEA

Genes (15): GRK5 RHOC RRAS HSPA2 EXOC7 NDUFA10 COX7B2 SH2B1 KLHL13 ATP5PO RPS6KA5 NAGPA IFNAR2 GRM5 NFATC1
Column: ncomms3771-s8.xlsx-Sheet1-Unnamed_93
Caption: Supplementary Data 7List of all canonical pathways tested using GSEA

Genes (15): PRPF8 PLCB1 CDK5 IL4 NDUFB9 PDGFC GNPTAB TNFRSF10C PIK3R3 IKBKB PAK1 GRM4 UBE2W NRAS HK2
Column: ncomms3771-s8.xlsx-Sheet1-Unnamed_94
Caption: Supplementary Data 7List of all canonical pathways tested using GSEA

Genes (15): SEMA3A USP39 XCL1 MKNK2 TH PDGFD PDK1 GRM3 TNFRSF10B GNAQ MDM2 NDUFS3 DUSP4 CAMK2A AP3M2
Column: ncomms3771-s8.xlsx-Sheet1-Unnamed_95
Caption: Supplementary Data 7List of all canonical pathways tested using GSEA

Genes (15): PLCB2 ULBP3 PTPRC GRM2 AP3M1 PIK3R1 MKNK1 SIAH1 EGFR MT-CYB DUSP3 PSEN1 HSPA6 XCL2 CAP1
Column: ncomms3771-s8.xlsx-Sheet1-Unnamed_96
Caption: Supplementary Data 7List of all canonical pathways tested using GSEA

Genes (15): ATP5MC2 RPS6KA3 GPC1 GRK1 TNFRSF10D ATP5PD IL5 UQCRH DHX15 PIK3R2 UBE2S GRM8 AP3D1 ACTN4 HK1
Column: ncomms3771-s8.xlsx-Sheet1-Unnamed_97
Caption: Supplementary Data 7List of all canonical pathways tested using GSEA

Genes (15): RHOG PDK1 ULBP1 PREX1 CBL BAIAP2 NDUFS2 GRM7 PSEN2 DHX16 ATP5MC1 SORBS1 UBE2U GBA1 AP2A2
Column: ncomms3771-s8.xlsx-Sheet1-Unnamed_98
Caption: Supplementary Data 7List of all canonical pathways tested using GSEA

Genes (15): BCAR1 RBM25 ERN1 AGA CALML3 NDUFS1 FGF23 YWHAB UBE2Z HSP90AA1 RPS6KA1 CTLA4 COX7A2L ULBP2 GRM6
Column: ncomms3771-s8.xlsx-Sheet1-Unnamed_99
Caption: Supplementary Data 7List of all canonical pathways tested using GSEA

Genes (14): ADCY9 ACTN1 RAF1 LCK ATP5PF TCIRG1 GIPR NFKB1 ATP5MC3 LIMK2 SOS1 UBE3B HSPA8 ADAM17
Column: ncomms3771-s8.xlsx-Sheet1-Unnamed_100
Caption: Supplementary Data 7List of all canonical pathways tested using GSEA

Genes (14): UQCRB PTGDR LIMK1 FGF22 BCAS2 UBE3A LCP2 MAPK11 CXCR3 NDUFB10 LIPA MAPK12 HK3 NDUFB1
Column: ncomms3771-s8.xlsx-Sheet1-Unnamed_101
Caption: Supplementary Data 7List of all canonical pathways tested using GSEA

Genes (15): ACTN2 AKT1 ARTN PML SOS2 RBM22 PSAP NDUFB3 SLC25A4 BID BAD NDUFB2 NRAS RPS6KA2 AVPR2
Column: ncomms3771-s8.xlsx-Sheet1-Unnamed_102
Caption: Supplementary Data 7List of all canonical pathways tested using GSEA

Genes (15): SLC25A5 BID FASN ARHGEF12 MAPK13 PRF1 SF3A2 MAPK12 PARD3 AP4S1 CDC42 MAPK10 FGF21 NHLRC1 MT-ND6
Column: ncomms3771-s8.xlsx-Sheet1-Unnamed_103
Caption: Supplementary Data 7List of all canonical pathways tested using GSEA

Genes (15): CALML6 FUCA1 SLC25A6 NPY2R CSF2 UBE3C CDK5 PRPF18 ACTN3 COXFA4 PLCB3 NDUFB4 AP2A1 FYN YWHAE
Column: ncomms3771-s8.xlsx-Sheet1-Unnamed_104
Caption: Supplementary Data 7List of all canonical pathways tested using GSEA

Genes (14): NDUFA5 TP73 PRKAA1 MANBA SF3A1 PPP1CC NDUFB5 CYCS CD244 GSK3A VASP MAPK13 PLCB4 OPRK1
Column: ncomms3771-s8.xlsx-Sheet1-Unnamed_105
Caption: Supplementary Data 7List of all canonical pathways tested using GSEA

Genes (14): PIK3R5 CXCR4 MAPK14 NDUFB6 TP53 FPR1 SLC17A5 SLIT2 SF3A3 TNF RPS6KA5 STUB1 FGF20 NDUFA2
Column: ncomms3771-s8.xlsx-Sheet1-Unnamed_106
Caption: Supplementary Data 7List of all canonical pathways tested using GSEA

Genes (14): KIR2DL5A PPP1CB TNF UBE2R2 GCGR SYF2 NDUFC2 GLA NDUFA3 GSK3B RPS6KA6 SH2B2 CCL3L1 ARHGEF11
Column: ncomms3771-s8.xlsx-Sheet1-Unnamed_107
Caption: Supplementary Data 7List of all canonical pathways tested using GSEA

Genes (15): NRAS COX7A2 NPFFR2 SUMF1 CD247 NCK2 PRPF19 PRKAA2 CXCR6 PHF5A ARPC1A IL2 COX4I2 NDUFB7 CALM3
Column: ncomms3771-s8.xlsx-Sheet1-Unnamed_108
Caption: Supplementary Data 7List of all canonical pathways tested using GSEA

Genes (13): YWHAG NCK1 CALM2 MAS1 CCL3L3 CALML5 ARPC1B COX4I1 PPP3R1 APH1A TXNL4A ERCC8 SMPD1
Column: ncomms3771-s8.xlsx-Sheet1-Unnamed_109
Caption: Supplementary Data 7List of all canonical pathways tested using GSEA

Genes (14): MAP3K1 NDUFC1 ARSA DUSP7 NPFFR1 COX7A1 RHOA INPP5D FGFR2 NDUFB8 RBM17 CFL1 RPS6KA3 PPP3R2
Column: ncomms3771-s8.xlsx-Sheet1-Unnamed_110
Caption: Supplementary Data 7List of all canonical pathways tested using GSEA

Genes (13): SHC1 NDUFB9 CNTN2 ATP6V0A1 FGFR1 NDUFA8 YWHAH NEDD4L PIK3R3 NDUFA10 DNM1 MC3R PTK2B
Column: ncomms3771-s8.xlsx-Sheet1-Unnamed_111
Caption: Supplementary Data 7List of all canonical pathways tested using GSEA

Genes (13): PAK1 RPS6KA4 FBXW11 SOS1 OPRL1 COX7B2 CALM1 DNAI2 GGA1 TRIP10 FGD1 SRGAP3 NDUFA9
Column: ncomms3771-s8.xlsx-Sheet1-Unnamed_112
Caption: Supplementary Data 7List of all canonical pathways tested using GSEA

Genes (13): MYL7 AP4B1 PPP3R1 PLCB1 SEMA4D GRIA3 MAPK12 SOS2 DUSP6 NDUFA6 GRM5 TRIP12 PIK3R1
Column: ncomms3771-s8.xlsx-Sheet1-Unnamed_113
Caption: Supplementary Data 7List of all canonical pathways tested using GSEA

Genes (13): PPP3R2 BRS3 ATP6V0A4 UBE4A PPP3CB XCR1 NDUFA7 ITGAL RPS6KA1 RPS6KB2 PRNP GNAQ PIK3R2
Column: ncomms3771-s8.xlsx-Sheet1-Unnamed_114
Caption: Supplementary Data 7List of all canonical pathways tested using GSEA

Genes (13): GRIA4 SHC3 MAPK13 TREM2 NFAT5 VHL ATP5PB UQCRH PRKACG MT-CYB CBL CTNS FGFR4
Column: ncomms3771-s8.xlsx-Sheet1-Unnamed_115
Caption: Supplementary Data 7List of all canonical pathways tested using GSEA

Genes (13): GGA2 NPY1R RPS6KA2 UQCRB PRKN PRKAR2B CBL CSK FGFR3 RAF1 SRGAP1 PPP3CC ATP5MC2
Column: ncomms3771-s8.xlsx-Sheet1-Unnamed_116
Caption: Supplementary Data 7List of all canonical pathways tested using GSEA

Genes (13): PRKAR2A NDUFB3 GGA3 UBE4B PDE3A MYL5 PTGFR SHC2 COX7A2L NFATC4 NDUFA1 GSK3B SEMA4A
Column: ncomms3771-s8.xlsx-Sheet1-Unnamed_117
Caption: Supplementary Data 7List of all canonical pathways tested using GSEA

Genes (13): TIAM2 BAD SSH1 PARK7 PLCB2 POLR2H ATP6V0A2 ATP5MC1 SRGAP2 PLG PIK3R5 BIRC6 MAPK14
Column: ncomms3771-s8.xlsx-Sheet1-Unnamed_118
Caption: Supplementary Data 7List of all canonical pathways tested using GSEA

Genes (10): COL3A1 P2RY13 BAX ATP5MC3 MAPK10 MYL2 SDHA CHUK NDUFB4 TIAM1
Column: ncomms3771-s8.xlsx-Sheet1-Unnamed_119
Caption: Supplementary Data 7List of all canonical pathways tested using GSEA

Genes (12): PCK2 YWHAQ COL2A1 SDHB DIAPH1 NDUFB1 PPP3CA AKT3 RALB PRKN P2RY10 POLR2G
Column: ncomms3771-s8.xlsx-Sheet1-Unnamed_120
Caption: Supplementary Data 7List of all canonical pathways tested using GSEA

Genes (12): COL9A1 RALA MID1 PIK3R3 CALM3 SHC4 DIAPH2 MT-ND4L NDUFB5 P2RY11 PCK1 NDUFB2
Column: ncomms3771-s8.xlsx-Sheet1-Unnamed_121
Caption: Supplementary Data 7List of all canonical pathways tested using GSEA

Genes (12): TNFRSF1A NFATC2 PRKACA COL9A2 MRAS CRK BIRC3 POLR2F SDHC GRIA2 AKT2 NRAS
Column: ncomms3771-s8.xlsx-Sheet1-Unnamed_122
Caption: Supplementary Data 7List of all canonical pathways tested using GSEA

Genes (12): NFATC3 UBE2Q2 GRIA1 ITGAE LYN CALM2 GCK PRKACB CALML3 SDHD NDUFB6 COL9A3
Column: ncomms3771-s8.xlsx-Sheet1-Unnamed_123
Caption: Supplementary Data 7List of all canonical pathways tested using GSEA

Genes (12): SSH3 PPP3CB POLR2E P2RY14 SLC18A2 PYGM FRS2 CALM1 BIRC2 SOS1 PIK3R1 PRKCD
Column: ncomms3771-s8.xlsx-Sheet1-Unnamed_124
Caption: Supplementary Data 7List of all canonical pathways tested using GSEA

Genes (11): PPP3CC WAS NDUFB7 PYGL NET1 COL6A3 MC4R PIK3R2 ATP5F1A SSH2 UBE2Q1
Column: ncomms3771-s8.xlsx-Sheet1-Unnamed_125
Caption: Supplementary Data 7List of all canonical pathways tested using GSEA

Genes (11): DIAPH3 NFATC1 CUL4A SOS2 IRS2 APAF1 POLR2L HTR2B CALML6 GSK3B ELMO1
Column: ncomms3771-s8.xlsx-Sheet1-Unnamed_126
Caption: Supplementary Data 7List of all canonical pathways tested using GSEA

Genes (10): CRKL RELA ARAF ELOB COL6A2 NDUFB8 IFNA10 SLC18A1 ITGB4 NMBR
Column: ncomms3771-s8.xlsx-Sheet1-Unnamed_127
Caption: Supplementary Data 7List of all canonical pathways tested using GSEA

Genes (10): PPP3CA DET1 COL6A1 ITGB5 CALM3 IRS1 POLR2K GNB2 HTR2C RAF1
Column: ncomms3771-s8.xlsx-Sheet1-Unnamed_128
Caption: Supplementary Data 7List of all canonical pathways tested using GSEA

Genes (10): RASGRF2 CUL4B GNB1 ARPC4 NRAS NDUFB9 CRK CALML5 HTR2A COL4A4
Column: ncomms3771-s8.xlsx-Sheet1-Unnamed_129
Caption: Supplementary Data 7List of all canonical pathways tested using GSEA

Genes (10): GNB5 LIPE F2RL2 COX7B2 GAPDH ELOC FYN RASGRF1 PTPRC ITGB2
Column: ncomms3771-s8.xlsx-Sheet1-Unnamed_130
Caption: Supplementary Data 7List of all canonical pathways tested using GSEA

Genes (9): ARPC5 CALM2 COL4A3 COXFA4 GNB4 POLR2J RIPK2 F2RL3 ARAF
Column: ncomms3771-s8.xlsx-Sheet1-Unnamed_131
Caption: Supplementary Data 7List of all canonical pathways tested using GSEA

Genes (9): COL4A2 ITGB3 CALM1 TSPO NDUFA5 KALRN IFNA14 POLR2I WASL
Column: ncomms3771-s8.xlsx-Sheet1-Unnamed_132
Caption: Supplementary Data 7List of all canonical pathways tested using GSEA

Genes (9): NDUFA2 DNAH3 GNB3 THRA CAP2 IFNA13 FGD2 ITGB1 PYGB
Column: ncomms3771-s8.xlsx-Sheet1-Unnamed_133
Caption: Supplementary Data 7List of all canonical pathways tested using GSEA

Genes (8): MT-CYB GRIK1 ITGAM CXCL1 COL4A1 FGD1 IFNA16 NOS1
Column: ncomms3771-s8.xlsx-Sheet1-Unnamed_134
Caption: Supplementary Data 7List of all canonical pathways tested using GSEA

Genes (8): SH3BP2 CREB1 PRKCZ THRB NDUFA3 ADORA2A DNAH1 MYL9
Column: ncomms3771-s8.xlsx-Sheet1-Unnamed_135
Caption: Supplementary Data 7List of all canonical pathways tested using GSEA

Genes (8): PTK2 IFNA17 GRB2 ATP5MC2 GABRB3 COX7A2 PTPRA PARD3
Column: ncomms3771-s8.xlsx-Sheet1-Unnamed_136
Caption: Supplementary Data 7List of all canonical pathways tested using GSEA

Genes (7): GRIK2 CXCL5 DPYSL5 ADCYAP1R1 COX7A2L NDUFA8 DOCK1
Column: ncomms3771-s8.xlsx-Sheet1-Unnamed_137
Caption: Supplementary Data 7List of all canonical pathways tested using GSEA

Genes (7): ARPC3 ATP5MC1 COX7A1 YWHAB GABRB2 MAPKAPK3 CXCL3
Column: ncomms3771-s8.xlsx-Sheet1-Unnamed_138
Caption: Supplementary Data 7List of all canonical pathways tested using GSEA

Genes (7): NDUFA9 ITGAX DNAH2 GRIK3 DPYSL4 ELK1 CCR1
Column: ncomms3771-s8.xlsx-Sheet1-Unnamed_139
Caption: Supplementary Data 7List of all canonical pathways tested using GSEA

Genes (7): MAPKAPK2 CXCL2 POLR2D GABRB1 NDUFA6 ITGB8 RAF1
Column: ncomms3771-s8.xlsx-Sheet1-Unnamed_140
Caption: Supplementary Data 7List of all canonical pathways tested using GSEA

Genes (7): SRC NDUFA7 DPYSL3 ARPC2 CXCL9 ATP5MC3 GRIK4
Column: ncomms3771-s8.xlsx-Sheet1-Unnamed_141
Caption: Supplementary Data 7List of all canonical pathways tested using GSEA

Genes (7): ITGB7 ATF1 GNG13 POLR2C ATP5PB F2RL1 DPYSL2
Column: ncomms3771-s8.xlsx-Sheet1-Unnamed_142
Caption: Supplementary Data 7List of all canonical pathways tested using GSEA

Genes (7): BAD ITGAV GRIK5 AKT1S1 PF4 COL5A2 NDUFB1
Column: ncomms3771-s8.xlsx-Sheet1-Unnamed_143
Caption: Supplementary Data 7List of all canonical pathways tested using GSEA

Genes (7): TRAF6 ITGB6 GNG11 COL5A1 CAPN2 POLR2B VIPR1
Column: ncomms3771-s8.xlsx-Sheet1-Unnamed_144
Caption: Supplementary Data 7List of all canonical pathways tested using GSEA

Genes (7): EGF ITPR3 GNG12 VIPR2 FGD3 NDUFB2 COL4A5
Column: ncomms3771-s8.xlsx-Sheet1-Unnamed_145
Caption: Supplementary Data 7List of all canonical pathways tested using GSEA

Genes (6): RPS6KA5 NDUFA1 GHRHR ARHGDIA POLR2A CXCL6
Column: ncomms3771-s8.xlsx-Sheet1-Unnamed_146
Caption: Supplementary Data 7List of all canonical pathways tested using GSEA

Genes (7): SCTR TFAM CCL28 ITPR1 NRAS FGD3 AP2M1
Column: ncomms3771-s8.xlsx-Sheet1-Unnamed_147
Caption: Supplementary Data 7List of all canonical pathways tested using GSEA

Genes (7): FGD4 CCL27 PSPN PTGIR FN1 DNALI1 ITPR2
Column: ncomms3771-s8.xlsx-Sheet1-Unnamed_148
Caption: Supplementary Data 7List of all canonical pathways tested using GSEA

Genes (7): VAV3 CCL26 GALR1 FYN DNAI1 OBSCN CAPN1
Column: ncomms3771-s8.xlsx-Sheet1-Unnamed_149
Caption: Supplementary Data 7List of all canonical pathways tested using GSEA

Genes (7): CCL24 VAV3 ITGA1 GSK3B GALR3 TGM2 SDHA
Column: ncomms3771-s8.xlsx-Sheet1-Unnamed_150
Caption: Supplementary Data 7List of all canonical pathways tested using GSEA

Genes (7): GALR2 CCL25 NCSTN ARHGAP35 COXFA4 NR4A1 ITGA2
Column: ncomms3771-s8.xlsx-Sheet1-Unnamed_151
Caption: Supplementary Data 7List of all canonical pathways tested using GSEA

Genes (7): VAV2 GLP2R CCL22 NDUFA5 SDHB MYL11 GFRA1
Column: ncomms3771-s8.xlsx-Sheet1-Unnamed_152
Caption: Supplementary Data 7List of all canonical pathways tested using GSEA

Genes (7): VAV1 GFRA4 NDUFA2 CCL23 LRP1 NTSR1 ITGA3
Column: ncomms3771-s8.xlsx-Sheet1-Unnamed_153
Caption: Supplementary Data 7List of all canonical pathways tested using GSEA

Genes (7): ITGA4 NTSR2 GSK3B FURIN GFRA2 CCL20 COX7A2
Column: ncomms3771-s8.xlsx-Sheet1-Unnamed_154
Caption: Supplementary Data 7List of all canonical pathways tested using GSEA

Genes (7): SDHC PTK2B HDAC3 NDUFA3 VAV2 SPTAN1 GABRR2
Column: ncomms3771-s8.xlsx-Sheet1-Unnamed_155
Caption: Supplementary Data 7List of all canonical pathways tested using GSEA

Genes (6): GABRR1 VAV1 CCL21 SDHD CDKN1A NDUFA8
Column: ncomms3771-s8.xlsx-Sheet1-Unnamed_156
Caption: Supplementary Data 7List of all canonical pathways tested using GSEA

Genes (6): SOS1 CALM3 ITGA9 GPR50 COX7A1 HDAC2
Column: ncomms3771-s8.xlsx-Sheet1-Unnamed_157
Caption: Supplementary Data 7List of all canonical pathways tested using GSEA

Genes (5): APAF1 ITGA6 CDKN1B RASGRP2 GLP1R
Column: ncomms3771-s8.xlsx-Sheet1-Unnamed_158
Caption: Supplementary Data 7List of all canonical pathways tested using GSEA

Genes (6): ITGA5 C3AR1 SOS2 ATP5F1A HDAC1 CREB3
Column: ncomms3771-s8.xlsx-Sheet1-Unnamed_159
Caption: Supplementary Data 7List of all canonical pathways tested using GSEA

Genes (6): ITGA8 APBB1 PIK3R5 PLCG1 DRD1 NDUFA9
Column: ncomms3771-s8.xlsx-Sheet1-Unnamed_160
Caption: Supplementary Data 7List of all canonical pathways tested using GSEA

Genes (6): ITGA7 CALM2 PRKAR1B NDUFA6 PIK3R3 CYSLTR1
Column: ncomms3771-s8.xlsx-Sheet1-Unnamed_161
Caption: Supplementary Data 7List of all canonical pathways tested using GSEA

Genes (6): PIK3R1 TSC2 CYFIP2 DRD3 CALM1 CREB1
Column: ncomms3771-s8.xlsx-Sheet1-Unnamed_162
Caption: Supplementary Data 7List of all canonical pathways tested using GSEA

Genes (5): NDUFA7 CYFIP1 ADORA2B PIK3R2 PRKAR1A
Column: ncomms3771-s8.xlsx-Sheet1-Unnamed_163
Caption: Supplementary Data 7List of all canonical pathways tested using GSEA

Genes (5): RAP1A ATP5PB CYSLTR2 CXCL8 ITGAD
Column: ncomms3771-s8.xlsx-Sheet1-Unnamed_164
Caption: Supplementary Data 7List of all canonical pathways tested using GSEA

Genes (5): CREB5 DRD2 IKBKB HCK MYH14
Column: ncomms3771-s8.xlsx-Sheet1-Unnamed_165
Caption: Supplementary Data 7List of all canonical pathways tested using GSEA

Genes (5): MYLK ADORA2A RAF1 OMG SOD1
Column: ncomms3771-s8.xlsx-Sheet1-Unnamed_166
Caption: Supplementary Data 7List of all canonical pathways tested using GSEA

Genes (5): CCL19 MYH10 NDUFA1 DNAL4 ADCYAP1R1
Column: ncomms3771-s8.xlsx-Sheet1-Unnamed_167
Caption: Supplementary Data 7List of all canonical pathways tested using GSEA

Genes (5): STAT1 ITPR1 DRD5 CLTA PIP5K1B
Column: ncomms3771-s8.xlsx-Sheet1-Unnamed_168
Caption: Supplementary Data 7List of all canonical pathways tested using GSEA

Genes (5): PREX1 DRD4 SOD2 PIP5K1C CCL16
Column: ncomms3771-s8.xlsx-Sheet1-Unnamed_169
Caption: Supplementary Data 7List of all canonical pathways tested using GSEA

Genes (5): P2RY8 CCL15 SDHA CLTC PIP5K1A
Column: ncomms3771-s8.xlsx-Sheet1-Unnamed_170
Caption: Supplementary Data 7List of all canonical pathways tested using GSEA

Genes (5): CCL18 PAK6 P2RY6 SDHB AKT1
Column: ncomms3771-s8.xlsx-Sheet1-Unnamed_171
Caption: Supplementary Data 7List of all canonical pathways tested using GSEA

Genes (5): AP2A2 P2RY4 ARHGAP4 STAT3 PAK5
Column: ncomms3771-s8.xlsx-Sheet1-Unnamed_172
Caption: Supplementary Data 7List of all canonical pathways tested using GSEA

Genes (5): CCL17 CNR1 CASP3 CDC42 SP1
Column: ncomms3771-s8.xlsx-Sheet1-Unnamed_173
Caption: Supplementary Data 7List of all canonical pathways tested using GSEA

Genes (5): STAT2 CASP9 AP2A1 P2RY2 PAK2
Column: ncomms3771-s8.xlsx-Sheet1-Unnamed_174
Caption: Supplementary Data 7List of all canonical pathways tested using GSEA

Genes (5): CNR2 GSN CCL11 MAPKAP1 BAX
Column: ncomms3771-s8.xlsx-Sheet1-Unnamed_175
Caption: Supplementary Data 7List of all canonical pathways tested using GSEA

Genes (5): RHOA PAK3 NRAS SDHC P2RY1
Column: ncomms3771-s8.xlsx-Sheet1-Unnamed_176
Caption: Supplementary Data 7List of all canonical pathways tested using GSEA

Genes (5): GRPR SHC1 PAK4 IFT57 CCL13
Column: ncomms3771-s8.xlsx-Sheet1-Unnamed_177
Caption: Supplementary Data 7List of all canonical pathways tested using GSEA

Genes (5): CCL14 APAF1 MSN ADRA2C SHC2
Column: ncomms3771-s8.xlsx-Sheet1-Unnamed_179
Caption: Supplementary Data 7List of all canonical pathways tested using GSEA

Genes (5): ATP5F1A PAK1 ADCY9 ADRA2B CASP2
Column: ncomms3771-s8.xlsx-Sheet1-Unnamed_180
Caption: Supplementary Data 7List of all canonical pathways tested using GSEA

Genes (45): USP9Y PUDP NOX5 UTY SMC1A ZFY RHCG ZFX HAND2 EIF1AY ORC3 RPS4Y1 FKBP9 CA5B DDX3Y DDX3X RLBP1 EIF2S3 KDM5D GGTA1 USP9X KBTBD4 EIF1AX ABCA6 SH3RF1 RSPO1 DNAJC1 ALG12 HAUS7 RPS4X KDM5C MT1X TMSB4Y ZRSR2 PNPLA4 STS MAP3K2 UBA1 SESN1 KDM6A TXLNG CD24 CCDC85C ZBED1 NLGN4Y
Column: ncomms3771-s4.xlsx-Sheet1-SUPPLEMENTARY_DATA_3_-_List_of_genes_with_evidence_of_sex-biased_expression_in_at_least_one_CNS_region_passing_FDR_0_01
Caption: Supplementary Data 3List of genes with evidence of sex-biased expression in at least one CNS region

Genes (100): HADHA PTPRD ZBTB16 GFAP TTN ZMYM2 CADM3 CDH13 TCF4 RELN TNR SLC25A3 CTSA ARHGEF12 ADGRG1 SLC1A3 CD24 MYH14 DLG2 LPP NRXN3 PAXIP1 PICALM TF KCNIP1 ZBTB38 PYGM PDE4D ATP2A2 RSPO1 HR ROBO1 KIF1B DPP6 SATB2 ABR RLBP1 CST3 ATXN2 MYO7A DTNA ACOX1 RYR1 MTHFR GIGYF2 PTPRJ ERBB3 KMT2A PRKAG2 BCL11A WDR7 SPTBN2 RGL1 NPC1 MADD SORL1 CYLD BBS9 RAPGEF5 QKI ELP1 SYNE1 KIFBP ARHGAP26 VPS13A IFNGR2 ELMO1 SCHIP1 ERCC3 NUP214 TNXB PSAP SCN1B ADD1 GLG1 DTNB SASH1 GABBR2 SERPINA3 ALG12 ATP2B2 RYR2 TSPYL1 PRPF8 LMTK2 MED13L BBS2 MPV17 ADAMTS9 GPI CTNND2 MCF2L SPTBN1 PDE4B TNIK TRIM37 SPIN1 LRPPRC ZEB2 PEX3
Column: ncomms3771-s7.xlsx-Sheet1-SUPPLEMENTARY_DATA_6_-_Table_of_autosomal_genes_showing_sex-biased_expression_or_splicing_in_the_human_CNS_which_are_also_members_of_the_OMIM_catalogue
Caption: Supplementary Data 6Table of autosomal genes showing sex-biased expression or splicing in the human CNS, which are also members of the OMIM catalogue

Paper: PMC3868224 (part 2 of 2)
